Paper: PMC10937713 (part 2 of 2)
Source: Rummagene, which extracts columns of genes from supplementary tables. Genes are given as human symbols even where the study used another organism, and not in the table's order.

Column: 41467_2024_46495_MOESM8_ESM.xlsx-Fig_3-Fig_3F_qRT-PCR
Genes (12): ASF1B, CDC25B, CTPS1, KIF2C, KPNA2, MCM7, MKI67, MXD3, MYBL2, POLA1, TK1, TOP2A

Column: 41467_2024_46495_MOESM8_ESM.xlsx-Fig_4-Fig_4C_Gene_list_of_proteomics_analysis
Genes (189): ABRAXAS2, ACOT8, ACTB, ACTG1, AIFM1, AKAP9, ALB, ALDH16A1, ARF5, ATP5F1A, ATXN2L, BABAM1, BABAM2, BAG3, BMP7, BRCC3, CAD, CAPRIN1, CDK5RAP2, CEP68, CFL1, CKAP4, CLNS1A, CLTC, CLU, COPRS, CS, CTNNB1, DDX1, DDX17, DDX20, DDX3X, DDX41, DDX5, DERA, DNAJA1, DNAJA2, DNAJB6, DSTN, EEF1A1, EEF1G, EIF4E, ELAVL1, EMD, ENO1, ERLIN2, ESYT1, ESYT2, ETV6, EXOSC4, FAM120A, FARSA, FBXO45, FUBP1, FUS, FXR2, G3BP1, G6PD, GEMIN2, GIPC1, GNB2, GUSB, HNRNPA0, HNRNPA1, HNRNPA2B1, HNRNPAB, HNRNPF, HNRNPH1, HNRNPH2, HNRNPK, HNRNPM, HSP90AB1, HSPA1B, HSPA5, HSPA8, HSPD1, IDH2, IMPDH2, ISOC1, JPT2, LAMA5, LGALS3BP, LTO1, MAP4, MAZ, MCM7, MED20, MEF2D, MTHFD1, MYCBP2, MYH14, MYH9, MYL6, NME1, NONO, NUFIP2, OAS3, PABPC1, PABPC4, PAPSS1, PAPSS2, PARK7, PARP1, PCBP1, PCBP2, PDIA4, PHB1, PHB2, PKM, PRDX1, PRKACA, PRMT5, PSPC1, PTBP1, PUF60, PURA, RAB35, RACK1, RAE1, RAN, RBM14, RFC2, RNH1, RPL10A, RPL11, RPL12, RPL22, RPL30, RPLP0, RPLP2, RPS10, RPS12, RPS14, RPS15A, RPS18, RPS19, RPS20, RPS25, RPS27, RPS27A, RPS3, RPSA, RRBP1, RTCB, RTRAF, SACK1H, SALL2, SEC13, SEC16A, SEC61A1, SELENOF, SFPQ, SHMT2, SKP1, SLC25A5, SLC3A2, SNRPB, SNRPD2, SNRPD3, SPAG5, SPRYD3, SQSTM1, SRPRB, SSBP1, SSR4, STAU1, TBCC, TMPO, TPM1, TRIM21, TRIR, TUBA1C, TUBA4A, TUBB, TUBB3, TUBB4B, TUFM, UGDH, UGGT1, UPF1, VAPB, WDR77, YAE1, YWHAB, YWHAE, YWHAG, YWHAQ, YWHAZ, ZC3HAV1

Column: 41467_2024_46495_MOESM8_ESM.xlsx-Fig_4-Unnamed_9
Genes (22): C11orf68, CAPRIN1, CCT7, EIF4G3, FAM110C, FAM120A, FAM120C, FUBP1, FUS, FXR2, G3BP1, G3BP2, HNRNPH3, KHSRP, PNN, RBM47, SMG6, STRBP, TRIP6, TSLIG3B, VIRMA, ZNF326

Column: 41467_2024_46495_MOESM8_ESM.xlsx-Fig_4-Unnamed_10
Genes (97): ACIN1, ALYREF, ATXN2, AVEN, BTF3, CCDC6, CCDC9, CCT4, CCT7, CIRBP, CNBP, COIL, CPSF6, CRIP1, DDX3X, DHX9, DNAJC13, DYNC1LI2, EIF4G1, EIF4G3, EWSR1, FAM120A, FAM120C, FLNB, FMR1, FUBP1, FUBP3, FUS, FXR2, G3BP1, G3BP2, GIGYF2, HNRNPA1, HNRNPA2B1, HNRNPA3, HNRNPAB, HNRNPH1, HNRNPH2, HNRNPH3, HNRNPK, HNRNPU, HNRNPUL1, ILF3, IRS2, JMY, KHDRBS1, KHSRP, KRT19, LARP4B, LSM4, MIA2, MSI2, NDUFS2, NUCLEOLIN, PABPC4, PABPN1, PAIP1, PNN, PROSER2, PRPF6, PRR3, PSPC1, RBFOX2, RBM26, RBM27, RBM3, RBM33, RBM47, RNASET2, RPS10, RTCA, SART3, SEC24C, SERBP1, SFPQ, SNRPB, SNRPD3, SNRPN, SNX3, SRRT, SRSF1, SRXN1, STRBP, SUPT5H, TAF15, TRIP6, TSLIG3B, TUBB6, VIM, VIRMA, VPS13C, WAS, WDR33, WIPF1, YLPM1, ZGPAT, ZNF326

Column: 41467_2024_46495_MOESM8_ESM.xlsx-Fig_5-Fig_5C_RNA_splicing_analysis_Pem_vs_DMSO
Genes (217): ABCC3, ABHD11, ACTB, ACTR2, AMDHD2, ANP32A, ANTKMT, ATP5PB, B4GALNT4, BAG6, BCAS3, BFSP2, BOLA2-SMG1P6, BRD1, C11orf68, C5orf22, CALM3, CCDC32, CDC45, CENPV, CHTOP, CIB1, CIBAR1, CNBP, CNN2, COBL, COPS6, CPSF4, CSDE1, CSE1L, CSNK1D, CYB561D2, DGKE, DMAC2, DMWD, DNAJC2, DNAJC4, EIF2A, EIF3B, ELAPOR1, ELF1, ELOB, ELOVL1, ENAH, ENOSF1, ERBB2, ERF, FAM120A, FAM133B, FBXW2, FGFRL1, FNBP1, FUBP1, GADD45A, GAS2L1, GOLGB1, GRINA, GTF2A2, HCFC1R1, HDDC3, HMGN1, HMGN2, HNRNPA1, HSF4, HTRA2, HUS1, IFT27, INO80B, INTS1, IP6K2, IPO9, IRX5, ISCA2, ISG20L2, KIF16B, KLC1, LDAF1, LMBRD2, LUC7L, LYSMD2, MANEAL, MAP7D1, MAPKAPK2, MCM4, MED6, MED8, METRN, MKNK2, MOB1A, MORF4L2, MOV10, MPHOSPH8, MROH1, MRPL53, MRPS16, MTSS2, NACA, NCAPH2, NET1, NIF3L1, NOLC1, NPC2, NR1H2, NTPCR, NUDCD2, OAZ1, OFD1, OGFOD2, ORMDL3, P4HA2, PAM16, PARP6, PATZ1, PCBP2, PCNP, PDLIM7, PHC2, PHF10, PHF20L1, PIP4P2, PLEKHB2, PLEKHG2, PLRG1, POLR2H, PPDPF, PPIF, PRC1, PROSER1, PRUNE1, PSMA4, PSMC5, PSPC1, PVR, RAB8A, RALGAPB, RAN, RAP1B, RAP2C, RBBP4, RBM23, RBM3, RET, RFC1, RGL2, RHPN1, RITA1, RNASEH2C, RNF181, RNF216, RPL15, RPL17, RPL22L1, RPL8, RPS9, RRP7A, RSRC2, RTEL1, S100A13, SEMA3F, SFPQ, SIRT7, SIX5, SLC35H1, SLC38A10, SLC71A2, SNRNP70, SNX2, SRA1, SRRM2, SRSF6, SSH3, STK11, STX1A, SULF2, SUPT20H, SWI5, SYTL1, SYTL2, TENT2, TIA1, TIMCC, TIMM10, TIMM17B, TIMM9, TMEM107, TMEM138, TMEM179B, TMEM184C, TMEM205, TRA2A, TRAPPC2L, TRAPPC4, TRIM33, TRIM41, TRPC4AP, TSPAN4, TSTD1, TUBGCP4, U2AF1, UBA1, UBE2A, UBE2S, UBR5, URGCP, USP33, VDAC1, VPS29, VPS37A, WAC, ZDHHC4, ZNF33A, ZNF557, ZNF559, ZNF76, ZNF789, ZNRF1, ZPR1

Column: 41467_2024_46495_MOESM8_ESM.xlsx-Fig_5-Unnamed_2
Genes (292): A4GALT, ABHD11, AGR2, AHCTF1, AKT1S1, ALKBH6, ANAPC11, ANAPC16, ANAPC4, AP1G2, AP2M1, AP5S1, ARL1, ARL8B, ARMCX3, ARPP19, ARRDC1, ASNS, ATF6B, ATP5MF, ATP5MG, ATPSCKMT, ATXN2L, AURKAIP1, B4GALT2, BCL9, BMP4, BUD23, C19orf53, C5orf24, CC2D1B, CCDC90B, CCNL1, CDC6, CDK1, CDK11A, CENPO, CENPW, CHRNA5, CKS1B, CLDN7, CMC1, CMTR1, CNIH2, CNOT4, COA5, COMMD4, COMMD5, COPB1, COX7A2, CPSF1, CREB3L4, CSAD, CYTH2, DCAF8, DDX17, DPM1, DTWD1, DUS1L, DUSP23, DUT, DZIP3, ECSIT, EEF2K, EIF1, EIF4A2, ENOPH1, ENY2, EOLA1, EPS15L1, ERCC1, ESRP1, ETF1, EXOC3, FAM111A, FAM133B, FAM185A, FAM199X, FANCA, FASTKD1, FASTKD2, FBXW5, FBXW8, FKBP10, FLAD1, FLNB, FMC1, FPGS, FXN, G3BP1, GAS2L1, GGA1, GMPPB, GNPDA1, GPR137, GTF3A, H2AC6, HBP1, HCCS, HDGF, HEMK1, HILPDA, HINT1, HMGB2, HMGN3, HNRNPH3, HNRNPL, HSF4, HTATIP2, ILKAP, INTS1, INTS2, INTS6L, IRF2BP2, ITGB1BP1, KHNYN, KRABD5, KRTCAP2, KXD1, LAMB2, LANCL1, LARP1, LDB1, LENG8, LRRC57, LSM5, MACROH2A1, MAN2A2, MCEE, MDP1, MED12, MED4, MEN1, METTL26, MID1IP1, MIPOL1, MOGS, MRM2, MRPL13, MRPL21, MRPL24, MRPL49, MRPL51, MRPS16, MSX2, MTCH1, MTCH2, MTG1, MYL12B, MYL6, MYO5C, NAP1L1, NBEAL2, NDUFA5, NDUFAF8, NDUFS5, NDUFV1, NECAP1, NFKBIL1, NPC2, NPIPA1, NQO1, NRDC, NUDT5, OCLN, ORC4, OSGEP, PAICS, PAIP1, PAN2, PARK7, PARP2, PAXBP1, PCGF2, PCNT, PEX13, PFDN5, PHC2, PHPT1, PIP4P1, PLEKHB2, PLSCR3, PMEPA1, POLD4, POLG, POLR1A, POLR1C, POLR2I, PPCS, PPT2, PSMC5, PSMD6, PSMD9, PTOV1, PUM2, PYCR2, RAB17, RABGGTB, RACGAP1, RAP1B, RARG, RFC4, RFC5, RNASEH1, RNASEK, RNF220, RNF40, RNPS1, ROGDI, ROMO1, RPL13A, RPL15, RPL17, RPL21, RPL26L1, RPL35A, RPL41, RPL8, RUSC1, SAE1, SART3, SCNM1, SEC14L1, SF3B3, SKA2, SLC2A4RG, SLC39A4, SLC39A6, SLC44A2, SLC5A6, SLC75A1, SLX9, SMIM12, SMIM30, SNF8, SNRPE, SNX5, SPINT1, SPINT2, SRRT, SRSF1, SRSF5, SSBP2, SSNA1, STARD5, STK11IP, STX16, STYXL1, TAF6, TALDO1, TBC1D7, TCEAL1, TCEAL3, TCEAL4, THYN1, TIMELESS, TM7SF2, TMC4, TMEM208, TMEM243, TNFRSF12A, TOR1A, TPRKB, TRAFD1, TRAM1, TRAPPC6A, TRIM28, TSEN34, TSEN54, TSFM, TSPAN6, TTC3, TTC8, TUSC2, TXNDC17, U2AF1, UBALD2, UBAP2L, UBE2N, UBE4A, USP8, WASF1, WBP1, WDR54, YBX2, YDJC, YIPF6, YKT6, ZCCHC17, ZDHHC4, ZNF740, ZSWIM7

Column: 41467_2024_46495_MOESM8_ESM.xlsx-Fig_5-Unnamed_4
Genes (73): ABCB6, ANP32E, ASB1, ATP5MK, AURKA, BOD1, CALU, CCDC25, CDKN3, COX7A2, DDR1, DEK, DERL2, DOCK6, EEF1D, EEF2KMT, ELAPOR1, ENAH, ENTR1, FBXO28, FLOT2, GCSH, H2AZ2, HAUS2, HEXA, HMGN1, KRIT1, LLGL2, LSM14A, LSM2, MACROH2A1, MATCAP2, MFF, MLPH, NASP, NDUFA10, NDUFC1, NUBP2, NUP54, OAZ2, OSBPL2, OSBPL9, PDLIM7, PFDN5, PI4KB, PIGF, PKIB, PYCR1, RAP1B, SHISA5, SLC10A3, SLC30A6, SLC35B2, SMUG1, SPINT2, SRP9, TAF1C, TAPBP, TARDBP, TC2N, TMEM14B, TOP3B, TRIT1, TSPAN9, TTC8, TUBD1, U2AF1, UBAC2, UBE2F, USP13, VEZT, ZFYVE27, ZNG1B

Column: 41467_2024_46495_MOESM8_ESM.xlsx-Fig_5-Unnamed_6
Genes (261): ABHD17A, ACADVL, ACTR1B, ACTR3, ADCY6, AIMP1, AKT2, ANAPC5, AP1G2, AP5Z1, APEX1, AQR, ARHGAP21, ARHGEF16, ARL6IP4, ASCC2, B4GALNT4, BCAM, BCKDHA, BLVRB, CAD, CASKIN2, CC2D1A, CCDC14, CCDC159, CCDC47, CCN1, CDC42SE1, CDCA2, CDK16, CDK18, CDK5RAP3, CELSR2, CFAP410, CIAO1, CLPP, COMMD4, CPSF1, CSK, CTDNEP1, CTNNB1, CWC15, DDB2, DDX17, DDX23, DDX39A, DDX39B, DGCR8, DGKZ, DNAJC2, DNAJC4, DPF2, DPH7, DZIP3, E4F1, EEF1A2, EEF1D, EFNA1, EIF1, EIF3G, EIF4A1, EIF4A2, EIF6, ELOB, ENTREP1, ESRP2, EXOC3, EXOSC8, FAM133B, FANCI, FBXL6, FBXW5, FHIP2B, FLII, FLNA, FLOT1, FTH1, FXR1, GDPD3, GFUS, GIGYF1, GLYR1, GNL3, GPAA1, GRINA, GTPBP2, GTPBP4, HAGHL, HCFC1R1, HEMK1, HINT1, HIP1R, HMGN1, HMGN2, HNRNPH1, IDH3B, IFT140, ILF2, JMJD8, KDM5C, KHDC4, KIF12, KIF22, KRT80, KRTCAP2, LAMB2, LLGL2, LUC7L, MAF1, MAGED2, MAMDC4, MAN2A2, MARCHF6, MCM3AP, MEN1, METTL22, MFF, MGAT4B, MKKS, MKNK2, MOB2, MOV10, MPHOSPH8, MRNIP, MROH1, MRPL20, MRPS24, MTA2, MTG1, MTMR11, MVD, MYL6, NADSYN1, NBEAL2, NCK1, NDUFB10, NDUFV1, NIT2, NMRK1, NOP56, NPIPB4, NUDT22, NUP62, NUP88, OAZ1, ORC2, OS9, P3H1, PABPC1, PACS2, PAN2, PAXX, PDXDC1, PEX1, PFDN5, PFKL, PHPT1, PI4KA, PIAS3, PIGO, PLSCR3, PLXNB1, PLXNB2, PLXNB3, PODXL, PPP1R35, PPP4C, PRPF38B, PRRC2A, PSMB4, PSMC4, PSMD10, PSRC1, PXN, QTRT1, RAD23A, RAD9A, RANBP1, RBL2, RBM5, RBM8A, RCCD1, REX1BD, RFNG, RGL2, RHPN1, RMND5B, RND3, RPL17, RPL18A, RPL31, RPL38, RPS11, RPS27, S100A13, SCARB1, SCARB2, SCRN2, SEC24C, SF1, SF3B1, SGSM3, SLC25A39, SLC5A6, SMARCB1, SNRPE, SOD2, SPAG5, SRSF2, SRSF5, SSR4, STIL, STUB1, STX4, SULF2, SUN1, SYMPK, SYVN1, TAF6, TCEA2, TECR, TEP1, THUMPD1, TIMM17B, TKFC, TMEM126B, TMEM138, TMEM150A, TMEM205, TNFRSF10B, TRIM33, TRIM41, TRPM4, TRPT1, TSEN54, TSLIG2, TSPAN17, TSPYL2, TTC8, U2AF1, UAP1L1, UBE2T, UBE2V1, UBXN4, UNC119, UQCRQ, USP39, VPS52, WDR24, WHRN, WRAP53, YBX2, YDJC, ZC3H11A, ZDHHC4, ZFC3H1, ZNF12, ZNF692, ZNF789, ZWINT, ZYX

Column: 41467_2024_46495_MOESM8_ESM.xlsx-Fig_5-Unnamed_8
Genes (498): ACIN1, ACOT9, ACTR2, ACTR3B, AFMID, AIP, AK3, AKAP17A, AKR1A1, AMACR, AMH, ANAPC16, ANKIB1, ANTKMT, AP1G2, ARID3A, ARL6IP6, ARMC10, ARMC8, ARMCX5, ARPP19, ASB1, ASCC1, ASPM, ASS1, ATP5MF, ATP6AP2, ATP6V0E1, ATP6V1C1, BACC1, BAG1, BAIAP2, BAZ2A, BBC3, BMP7, BOD1, BRIP1, BTBD7, BTF3L4, C6orf141, CAMTA1, CCDC47, CCDC83, CCP110, CD164, CD47, CDADC1, CDC42SE1, CDCA3, CDK10, CDK5, CENPV, CGGBP1, CHD1L, CIAO2A, CLASP1, CLBA1, CLOCK, CMC2, COMMD10, COPA, COPE, COPS3, COTL1, COX16, COX20, COX7A2, CPSF6, CSDE1, CSTF2, CTBP1, CTNNBIP1, CTSB, CXXC5, DBF4, DBNL, DCUN1D1, DCUN1D4, DDX24, DEDD, DEMA1, DGKQ, DHFR, DHRS12, DHX9, DLGAP5, DMAC2L, DMWD, DMXL2, DNAJC19, DNAJC5, DNASE1, DOK3, DPH6, DPH7, DPM1, DPY19L4, DSTN, DTX3, DTYMK, DXO, DZIP3, ECD, EDC4, EHMT2, EI24, EIF1, EIF1AX, EIF4A3, EIF4B, EIF4E2, EIF4G1, EIF4G2, EIF6, ELK1, ELOB, ELOC, EMG1, ENAH, ENDOV, ENOSF1, ENTR1, ENY2, EOLA2, EPB41L5, EPS15L1, ERMAP, ERMP1, ESRP1, ESRP2, ETFA, EXOC7, FANCA, FANCI, FBP1, FBXO22, FBXO4, FGFR1OP2, FIS1, FLOT2, FOXK2, FUT8, GAN, GATA3, GCSH, GGCT, GIGYF1, GINS1, GLMP, GPATCH2L, GPHRB, GPR107, GPR137, GRB14, GRSF1, GTF2I, GTF3C5, H2AZ2, HAGH, HARS2, HAUS2, HCFC1R1, HEATR1, HIBCH, HIKESHI, HIP1R, HIPK1, HIPK3, HMGCR, HMGN1, HMOX2, HNRNPD, HNRNPH1, HNRNPH3, HSCB, HSD17B10, HSF1, HSF2, IFITM10, INCENP, INIP, INSIG1, INTS3, IRAK1, IREB2, IRX3, ISCA2, ITM2B, IVNS1ABP, JMJD7, JMJD8, KCTD15, KCTD17, KDELR2, KDM3B, KGD4, KIAA1191, KIF1C, KLC1, KLHDC8B, KLHL5, KMT5A, KNTC1, LAMP2, LARP1, LIF, LRRC14, LRRC42, LSR, LTAP1, LUC7L2, MAIP1, MAMDC4, MAN2B1, MAP2K2, MAP2K4, MAP2K5, MAP3K6, MAP4K2, MAPK3, MAPKAP1, MARS1, MASTL, MCPH1, MCUR1, METTL23, METTL26, METTL2B, MGAT4B, MGRN1, MLPH, MORF4L2, MPRIP, MPZL1, MROH1, MRPL10, MRPL2, MRPL33, MRPL48, MRPL55, MRPS18C, MRPS25, MRPS28, MTA1, MTCH2, MTMR11, MYL6, MYNN, MYO1B, NAPB, NBEAL2, NBPF11, NCAPG2, NDUFA3, NDUFA9, NDUFB6, NEDD8, NKAPD1, NLGN2, NMRAL1, NOAZFP, NOS1AP, NPC2, NPIPA1, NR2C2AP, NRDC, NRIP1, NSD2, NTAN1, NUP54, NUP62, ODF2L, OMA1, ORMDL1, OSBPL9, OSGEP, PABPC1, PAN2, PANK3, PAPOLA, PAQR4, PARP12, PATZ1, PCLAF, PDIA3, PDXK, PFDN1, PFDN5, PHPT1, PICALM, PIGT, PILRB, PINX1, PIP5K1A, PLA2G12A, PLAA, PLD3, POC1A, POLE4, PPDPF, PPP1R35, PRP4K, PSAP, PYCR1, R3HCC1L, R3HDM4, RAB10, RAB25, RAB2A, RAB4B, RABEPK, RABGEF1, RAD1, RAD17, RAD51C, RALA, RARA, RBM3, RCCD1, REEP3, REEP4, RELB, RER1, RGL2, RIOK2, RITA1, RNF114, RNF213, RNF40, RNFT1, RPL13, RPL23A, RPL24, RPL30, RPL4, RPP21, RPS15A, RPS2, RPS24, RPS3, RPS3A, RPS6KB1, RPS9, RPUSD1, RRBP1, RWDD2B, RWDD4, RXYLT1, S100A13, SAMD4B, SAP30BP, SAP30L, SAT1, SCAMP3, SCFD2, SDR39U1, SEC11A, SEMA3C, SENP3, SEPTIN11, SF1, SFXN2, SGSM2, SGSM3, SHARPIN, SIN3B, SKA2, SKP1, SLC12A2, SLC25A10, SLC25A11, SLC25A28, SLC2A4RG, SLC39A9, SLC75A1, SLK, SMAD5, SNAPC5, SNRNP48, SNRPE, SNX4, SOCS4, SON, SPDEF, SPECC1L, SPOUT1, SPPL2A, SPTSSB, SREK1, SRP14, SRSF3, SRSF6, SSBP2, SSH1, STAG1, STARD3NL, STIL, STT3A, STX16, STYXL1, SYNCRIP, SYNGR2, SYNJ2BP, TAF11, TAF6, TASOR2, TBC1D9B, TC2N, TCEAL4, TCF25, TEAD4, TEX264, TFIP11, THAP12, THBS3, THOC2, THUMPD3, THYN1, TIMM9, TIMMDC1, TJP1, TLCD3A, TMEM120A, TMEM126B, TMEM141, TMEM144, TMEM167B, TMEM179B, TMEM183A, TMEM245, TMEM248, TMEM51, TMEM70, TMPO, TOMM20, TOR2A, TPD52, TPD52L1, TPT1, TRIM37, TRIM41, TRIP12, TRNAU1AP, TSPAN9, TSR3, TSTD1, TTC17, TTC8, TTPAL, TYMS, TYW3, UBA5, UBB, UBE2A, UBE2D4, UBE2E1, UBE2I, UBE2V1, UBXN4, UCHL5, UMPS, UPF3A, UPF3B, UQCC6, UQCRH, UQCRQ, USO1, USP21, USP33, VMA22, VPS11, VPS26A, WDR33, WDR45, WDR74, WDR77, WHRN, WIPI2, XRCC5, YBX2, YIPF1, YWHAE, YY1, YY1AP1, ZC2HC1A, ZC3H14, ZDHHC13, ZNF207, ZNF280D, ZNF287, ZNF384, ZNF385A, ZNF394, ZNF428, ZNF595, ZNF687, ZNRF1, ZPR1

Column: 41467_2024_46495_MOESM8_ESM.xlsx-Fig_5-Unnamed_10
Genes (251): ACAP3, ACSL3, ADGRG1, AIG1, AKT1S1, ANKRD11, AP1G2, AP3D1, ARHGEF7, ARL6IP4, ARPP19, ASB1, ATG12, ATG3, ATL3, ATOX1, ATP6V0D1, ATXN2L, BFSP1, C11orf58, C19orf53, CADM1, CAPRIN1, CASP8, CBX8, CCDC90B, CCND1, CCT6A, CD46, CD81, CDK10, CDK16, CGGBP1, CHPF, CIBAR1, CNTROB, COA5, COX5B, CPNE1, CSNK1D, CTCF, CXCL16, DCAF11, DCAF8, DCTN2, DCUN1D1, DDX39B, DDX3X, DDX5, DENND4B, DIDO1, DMTN, DNPEP, DONSON, E2F4, EEF1D, EIF3B, EIF4A1, ELMOD2, EMD, ENAH, ENTR1, EPB41L5, EPS8L2, ERF, FAM185A, FASTK, FBP1, FBXO22, FBXO5, FBXO9, FDPS, FKTN, FXR1, FXYD3, G3BP1, G6PD, GATAD2A, GIGYF1, GNB2, GPHRA, GREB1, GRSF1, HDGF, HDGFL3, HEXD, HMGA1, HMGB3, HNRNPA1, HNRNPC, HNRNPH1, HNRNPK, HNRNPL, HSP90B1, IFITM10, IMPDH1, INTS10, JAK1, KDM3A, KPNA1, LAMTOR4, LEMD2, LFNG, LOC102724023, LRP3, MACROH2A1, MAF1, MAP3K12, MAPK3, MAPKAP1, MARCHF6, MED7, METTL25B, MINPP1, MIPOL1, MIX23, MLF2, MLPH, MMP24OS, MPRIP, MRM2, MRPL51, MRPL53, MRPS16, MRPS6, MSI2, MTA2, MTG1, MYCBP, NAT10, NBEAL2, NBN, NCAM2, NCS1, NDUFB5, NMRAL1, NMT1, NPIPB5, NRM, NUDT21, ORC2, OXR1, PABPC4, PAFAH1B1, PCDHAC2, PCNT, PDCD4, PDCD6IP, PDCD7, PDHX, PDXK, PFN2, PIAS3, PIGT, PIP5K1A, PLA2G12A, PLEKHF2, PLRG1, PMEPA1, POLE4, PPP1R13L, PPP1R16A, PPP2CA, PPP3R1, PRKAR1A, PRMT1, PRR7, PSMB5, PSMC5, PTOV1, PTP4A2, PTPN18, RAB10, RACK1, RBPMS, RGL2, RLIG1, RNF166, RNF31, RPAP3, RPL10, RPL22L1, RPL37A, RPL8, RPS14, RPS15A, RPS2, RPS27A, RPS6KB1, RRP1, SAP30BP, SAYSD1, SCARB2, SCNM1, SELENOF, SERP1, SINHCAF, SKP1, SLC25A40, SLC29A1, SLC2A4RG, SLC35B1, SLC35B3, SLC7A2, SLC7A5, SNF8, SNRPE, SNU13, SP1, SREBF1, SRRM1, SSR3, ST13, STARD10, SULT1A3, SUPT20H, SUSD3, SYTL4, TANGO2, TARS2, TBC1D30, TCEA2, TCEAL4, TERF2, THOC3, THOC7, TIGAR, TLCD1, TLK1, TMEM167A, TMEM45B, TPD52L1, TPM1, TRA2B, TRIQK, TSFM, TSN, UBE2D3, UCHL5, USP22, USP32, USP33, VANGL1, WASHC5, WHRN, XPO6, YBX2, ZFAND1, ZNF48, ZNF768, ZNG1E

Column: 41467_2024_46495_MOESM8_ESM.xlsx-Fig_5-Unnamed_12
Genes (149): ADARB1, AHSA1, ANKRD36, API5, ARPC2, ARPC5, ATP5MF, ATP6V0E1, BCCIP, BMPR1A, C15orf40, CA4, CBLL1, CCDC90B, CCND1, CCNI, CCNL2, CNIH2, CNPY2, COA4, COA5, COQ6, COX17, CYB561D2, DNM2, EIF2AK1, EIF4B, ENY2, EXOC5, FAM185A, FANCC, FASTKD4, FKBP11, FRS2, G3BP1, GDI1, GLRX3, GPX4, GTF2I, GTF3C2, GULP1, H2AZ2, H4C14, HNRNPD, HNRNPK, HP1BP3, INTS11, IRS1, ITSN1, KDELR2, LAMP2, LCMT1, LDAF1, LEPROT, LGALS8, LOC102724023, LRCH4, LTAP1, LTBP4, MACROH2A1, MAEA, MED25, MICALL2, MIX23, MOV10, MRPL20, MRPS16, MRPS25, MRRF, MTHFD2, MTHFSD, NDUFA3, NEK2, NMRAL1, NPM1, NT5DC2, ORAI3, PCBP2, PCDH10, PFKM, PFN2, PGAP6, PITPNB, PLAA, PLCG1, PLPBP, POLA2, POLD4, PPP1R13L, PPP1R7, PRMT2, PROSER1, PRRC2C, PSME2, PYCR1, RAB43, RABAC1, RABEP2, RBBP4, REPIN1, RGS3, RHOA, RNASEH2C, RPL23, RPL34, RPL37A, RPL4, RPS6KB1, SAYSD1, SELENBP1, SEMA3C, SEPTIN2, SIRT5, SKP1, SLC2A8, SLC30A5, SMARCC2, SMIM11, SMIM7, SMN2, SPATA33, SPIDR, SRRM2, SRSF1, SRSF6, STK32C, STX3, TBC1D9B, TCFL5, TFB1M, TIA1, TMEM179B, TPD52L1, TPM1, TTC7B, TTC8, TUBD1, USP8, VPS26A, VPS36, VRK3, WBP2, WWOX, YWHAE, ZCCHC17, ZFAND3, ZNF595, ZRANB2, ZWILCH

Column: 41467_2024_46495_MOESM8_ESM.xlsx-Fig_5-Fig_5G_List_of_PRMT5i_induced_IR_in_genes_that_regulate_cell_cycle
Genes (50): AAAS, ACD, AKAP9, ANAPC2, ANAPC5, ANAPC7, AURKA, AURKB, BRIP1, CC2D1B, CDC45, CDCA8, CDK11A, CDK4, CENPT, CKAP5, DCTN1, GINS1, HAUS4, IST1, LIG1, MCM4, NDEL1, NUDC, NUP160, NUP210, ORC2, PCNT, POLD2, POLD3, POLE, POLR2I, PSMC1, PSMD12, PSMD13, RAD51C, RAE1, RANGAP1, RBBP7, RBL2, RCC1, RCC2, RFC3, RFC5, RPA3, SFI1, SMC4, SUN1, TFDP1, ZWINT
